Paper: PMC11492148
Source: Rummagene, which extracts columns of genes from supplementary tables. Genes are given as human symbols even where the study used another organism, and not in the table's order.

Column: PHY2-12-e70088.nxml-TABLE_1-Symbol
Genes (27): ATP5F1B, ATP5F1C, ATP5PD, ATP5PF, ATP5PO, COX4I2, COX5A, COX6A1, COXFA4, CYB5A, NDUFA2, NDUFAB1, NDUFB2, NDUFB4, NDUFB5, NDUFB6, NDUFB8, NDUFB9, NDUFS6, NDUFV2, NDUFV3, SDHB, SDHD, SURF1, UQCRC2, UQCRFS1, UQCRH

Column: PHY2-12-e70088.nxml-TABLE_3-Symbol
Genes (22): AGO4, AKT3, CNOT2, CNOT6, EXOSC1, PAPOLA, PPP2CB, PPP2R5A, PRKAG1, PSMA1, PSMA3, PSMA6, PSMA7, PSMB1, PSMB3, PSMB7, PSMC1, PSMC6, PSMD14, PSMD6, PSMD7, TNFSF10
